Source: Rummagene, which extracts columns of genes from supplementary tables. Genes are given as human symbols even where the study used another organism, and not in the table's order.

Genes (66): BCS1L CACNG6 CAMK1D CANT1 CARNS1 CCDC88A DCTPP1 DGKI DHX9 DMC1 DNMT1 DPYSL2 EHHADH EPHA3 EPHA5 ERCC1 FANCL FBXO11 FES FIGN FXYD2 GCH1 GCM1 GRK3 HK2 HMGA2 INSR JUN KIF27 KLF8 KLHDC3 MAFB MCM2 MLX MRM2 MYO5C NEUROD1 NEUROD2 NFKB1 NIPAL3 NOBOX NR1I2 NUMA1 OAZ1 OLIG3 PANK3 PIAS1 PIK3C2B PKD1L2 POU3F2 PRDM4 PTPRB RHCG RIOK2 SLC31A1 SLC4A7 SNX29 SPR SYT4 TGFBR2 TIRAP TRIP12 TRPC4 TYRP1 URI1 USP36
Column: 12864_2024_10508_MOESM4_ESM.xlsx-Sheet1-Unnamed_373

Genes (67): BMS1 CAMK1G CARNS1 CCNA2 CCT3 CNGA4 DDHD1 DGKK DICER1 DNA2 DPH6 DPYSL3 EIF2AK1 EPHA4 EPHA6 ESRRA FASN FBXO17 FGFR1 FIGNL1 FXYD3 GCN1 GDF7 GRK4 HMGB1 HNRNPU IRS1 KIFC2 KITLG KMT5A LEMD2 MAFF MAPK14 MECOM MLXIP MSH4 MYO6 NEUROD2 NEUROG1 NFKB2 NIPAL4 NPAS2 NR2C1 NUSAP1 OAZ2 PADI2 PANK4 PIAS2 PIK3C2G POU3F4 PRDM5 PSTPIP2 PTPRD RIOK3 RTBDN SLC31A2 SLC4A8 SNX30 SQLE SYT6 TGFBR3 TJP2 TRIP4 TRPC5 TYW5 USP14 USP37
Column: 12864_2024_10508_MOESM4_ESM.xlsx-Sheet1-Unnamed_374

Genes (65): BLTP3B CAMK2A CANT1 CCT3 CCT4 CDC25B DDHD2 DDX23 DGKZ DIRAS2 DNAH10 DPYD DPYSL5 EIF2AK2 ENTREP3 EPHA5 EPHA7 FASTK FBXO2 FGFR2 FLT1 FXYD5 GCSAM GDNF GRK5 HMGB3 HSPA5 IRS2 KNDC1 LBX2 MAFK MECP2 MED1 MLXIPL MUTYH MYO7A NEUROG1 NEUROG2 NFX1 NMUR2 NPAS3 NR2C2 OBSCN OPA1 PANK3 PAPOLA PIAS4 PIK3C3 POU4F1 PROX1 PTPRE RASA3 RIPK1 RYR1 SLC32A1 SLC5A2 SNX31 SQOR SYT7 TIE1 TNFAIP3 TRPC6 TRPS1 USP38 VAV1
Column: 12864_2024_10508_MOESM4_ESM.xlsx-Sheet1-Unnamed_375

Genes (67): CAMK2B CARNS1 CCT4 CCT5 CDC37 CYP4V2 DGUOK DIRAS1 DIRAS3 DNAH11 DROSHA DSTYK EIF2AK3 EPHA6 EPHB1 FASTKD2 FBXO4 FGFR3 FLT3 FOXA1 FXYD6 GDF3 GEN1 GSK3B HMGN1 HSPA8 IRS4 LAMTOR3 LDB1 LONP1 MAX MED12 MED13 MNX1 MYO9B NEUROG2 NFATC2 NFXL1 NOB1 NPAS4 NPC1 NR2E3 OCRL OPHN1 PAPOLG PAPSS1 PIK3CA PIKFYVE POU4F2 PROX2 PTPRF RIGI RIPK2 RYR2 SCN1B SLC33A1 SLC5A3 SNX32 SRD5A1 SYT8 TLK1 TNIP1 TRPC7 TTF2 UPB1 USP39 VAV2
Column: 12864_2024_10508_MOESM4_ESM.xlsx-Sheet1-Unnamed_376

Genes (68): CAMK2D CCT3 CCT5 CCT7 CDK5R1 CYP7A1 DGKA DHX15 DLD DNAH12 DTD1 DUS2 EIF2AK4 EPHA7 EPHB2 FBXO11 FBXO40 FGFR4 FLT4 FOXA3 FYN GDNF GFAP GRIK5 GSS HMGN2 HSPA9 ITCH LAMTOR4 LDB2 MBD1 MBD6 MDN1 MED30 MEF2A MSC MYOM1 NFATC2 NFATC3 NFYB NOCT NPC1L1 NR1D1 NR2F2 OPHN1 PACRG PAPSS1 PARK7 PIK3CB PITRM1 POU4F3 PRRX1 PTPRG RIPK4 RYR3 SLC17A3 SLC34A2 SLC5A5 SNX33 SRD5A2 SYT9 TLK2 TNNI3 TRPM1 UBR1 USP4 UXS1 VIL1
Column: 12864_2024_10508_MOESM4_ESM.xlsx-Sheet1-Unnamed_377

Genes (68): CAMK2G CCT4 CCT7 CDK5R2 CDKN2A CHD4 DAG1 DGKB DHX35 DMC1 DNAH17 DTD2 DUS4L EIF2B2 EPHB1 EPHB3 FBXO17 FBXO6 FICD FMO4 FZR1 GAPDH GGA1 GGCT GRIN2C GTF2F2 HMGN3 HSPE1 ITGA1 LAMTOR5 LEF1 MBD2 MED1 MED4 MEF2B MSGN1 MYOM2 NFATC3 NFATC4 NHLH1 NOP2 NPC2 NR1D2 NR3C1 NTPCR PACSIN2 PAPSS2 PARP1 PIK3CD PLOD1 POU6F2 PRRX2 PTPRJ ROCK1 SCN10A SLC36A1 SLC4A11 SLC5A6 SNX4 STEAP3 TBC1D8B TNIK TNS2 TRPM2 UBR2 USP40 VAPB VPS9D1
Column: 12864_2024_10508_MOESM4_ESM.xlsx-Sheet1-Unnamed_378

Genes (68): CAMK4 CCT5 CDKN1A CHD4 CHD8 DBF4 DGKD DHX36 DNA2 DNAH3 DUSP29 DYNC1LI1 EIF4A2 EPHB2 EPHB4 FBXO2 FBXW11 FIGN FMO5 GAL GATA1 GGA3 GGPS1 GRIN3B GUCY2C HMGN5 HSPH1 ITGA11 LEP LHX1 MBD3 MED6 MEF2C MEIOB MSH2 NAP1L4 NFATC4 NFE2 NHLH2 NR1H2 NR4A2 NSUN3 ORAI2 PACSIN3 PAK2 PBK PDCD6IP PEX1 PIK3CG PLOD2 PPARA PTF1A PTPRK ROCK2 SCN11A SLC36A2 SLC5A7 SNX5 STEAP4 TBC1D9 TMC6 TNK2 TOLLIP TRPM3 UBR3 USP43 VIL1 VTI1B
Column: 12864_2024_10508_MOESM4_ESM.xlsx-Sheet1-Unnamed_379

Genes (68): CAMKK1 CCT7 CDKN1B CHD8 CHTF18 DBF4B DGKG DHX37 DNAH10 DNAH5 DUSP1 DYNC1LI2 EIF4A3 EPHB3 EPHB6 FBXO4 FBXW8 FIGNL1 FPGS GAPVD1 GHR GLI3 GPX1 GUCY2D HMGXB3 HUNK ITGA2 ITPR3 LGALS3 LHX2 MCM10 MEF2D MEIS3 MSX1 NCK2 NFE2 NFE2L1 NKX1-2 NKX2-1 NR1H4 NR4A3 NTHL1 ORAI3 PAFAH1B1 PAPLN PCK1 PDE2A PEX6 PIK3R4 PML PPARD PTPRM RAD23B ROR1 SCN1A SLC36A3 SLC5A8 SNX7 SUMF1 TENM2 TOM1L1 TP53RK TRPM4 TRPM6 UBR4 USP44 VPS25 WDTC1
Column: 12864_2024_10508_MOESM4_ESM.xlsx-Sheet1-Unnamed_380

Genes (67): CAMKK2 CDKN2D CHD4 CHTF18 CLPP DBH DHH DHX40 DNAH11 DNAH6 DUSP10 DYNC2H1 EIF4G1 EPHB4 ERAL1 FBXO40 FER FLT1 FRK GARNL3 GIMAP2 GMNN HACL1 HMMR HNRNPM HYOU1 ITGA4 KCNIP2 LHX4 MCM2 MEIS1 MNT MSX2 NCKAP1L NFE2L1 NFE2L2 NKX2-2 NKX3-1 NR1I2 NR5A1 NUDT12 OSBP PANX1 PARK7 PCYT1B PDGFA PIKFYVE POLR1A PRDM1 PSMC4 PTPRN RARA ROR2 SCN2B SLC38A2 SLC5A9 SNX8 TBXAS1 TESC TOM1L2 TRIB1 TRPM7 UBR5 USP45 VDAC1 VPS4B WFDC1
Column: 12864_2024_10508_MOESM4_ESM.xlsx-Sheet1-Unnamed_381

Genes (64): CAPN11 CHD8 CIRSR DCHS2 DCP2 DDX17 DHX36 DHX58 DNAH12 DNAH7 DUSP11 DYRK1A EIF5B EPHB6 ERBB2 FBXO6 FES FLT3 FYN GAST GJB1 GNB1 HCK HMX1 HSP90AB1 IARS2 ITGA5 KCNJ10 LHX5 MECOM MEIS2 MORF4L1 MTF1 NCKIPSD NFE2L2 NFE2L3 NKX2-3 NOC2L NR2C1 NR5A2 OSBPL10 PAN2 PARP16 PARVA PDGFC PDGFRA PIM2 PPARA PRDM15 PSMC5 PTPRN2 RAX ROS1 SCN3A SLC38A4 SLC6A1 SNX9 TGM2 TOP2A TRIB2 TRPM8 UBR7 USP46 WDR54
Column: 12864_2024_10508_MOESM4_ESM.xlsx-Sheet1-Unnamed_382

Genes (65): CAPN12 CHTF18 CNPPD1 DCLRE1A DDX23 DHX29 DHX58 DHX8 DNAH17 DNAH9 DYRK1B ENPP1 ERAL1 ERBB3 FBXW11 FGFR1 FLT4 GAK GBF1 GKAP1 GNB2 HCN1 HMX2 ID3 IDE ITGA6 KCNJ13 LHX6 MECP2 MEN1 MRNIP MTF2 NDUFA9 NFE2L3 NFIA NKX2-4 NR2C2 NR6A1 OSBPL1A PARVA PARVB PDGFRA PDGFRB PER3 PIM3 PIWIL3 PPARD PRDM16 PTPRO RAB11A RBPJ RPS6KA1 SCN3B SLC38A5 SLC6A11 SOAT1 TDO2 TGM3 TOP2B TRIM24 TRPV1 UPF1 USP47 WFDC2 WRN
Column: 12864_2024_10508_MOESM4_ESM.xlsx-Sheet1-Unnamed_383

Genes (66): CAPN13 DACT3 DCP2 DCST1 DDX27 DHX34 DHX9 DIDO1 DNAH3 DNAJA1 DUSP14 DYRK2 ENTPD1 ERBB2 ERBB4 FBXW8 FGFR2 FPGS GALK1 GCKR GLA GOLGA5 HELQ HMX3 IDNK INPPL1 ITGA8 KCNK17 LHX9 MED12 MEOX1 MTOR NCAPH2 NDUFAF2 NFIA NFIB NKX2-5 NR2E3 NRF1 OSBPL3 PARVG PCSK1N PDIK1L PDK2 PHF1 PIP4K2A PLD3 PPEF1 PRDM4 PTPRQ RAB11B RBPJL RPS6KA2 SCN4A SLC39A10 SLC6A12 SPHK1 TECRL THBD TP73 TRIO TRPV2 USP13 USP48 WFDC3 WWTR1
Column: 12864_2024_10508_MOESM4_ESM.xlsx-Sheet1-Unnamed_384

Genes (65): CAPN14 DCTD DDX28 DHX29 DICER1 DIRAS1 DIS3L2 DNAH5 DNAJA2 DUSP16 DYRK3 EEF1A1 ENTPD7 ERBB3 ERCC3 FDFT1 FGFR3 FRK GART GCLM GLB1 GOLGA7B HFM1 HNF1A IFIH1 ITGA9 KCNK4 KEAP1 LIMD1 MEF2A MESP1 MXD1 NEB NFAT5 NFIB NFIC NKX2-6 NR3C1 OLIG1 OSBPL5 PDCD5 PDK2 PDSS1 PHF12 PIP4K2B PNPT1 PPEF2 PRDM5 PTPRR RAB18 REL RPS6KA3 SCN5A SLC39A11 SLC6A13 SPTB TET1 THBS1 TPCN2 TRPM6 TRPV3 USP16 USP49 WFDC8 XDH
Column: 12864_2024_10508_MOESM4_ESM.xlsx-Sheet1-Unnamed_385

Genes (66): CAPN15 DCTPP1 DDX39A DHX34 DIRAS2 DLK1 DNAH6 DNAJA3 DNM2 DUSP19 DYRK4 ELAVL1 EP400 ERBB4 ERCC6 FDPS FGFR4 FYN GCK GCN1 GLCE GPI HIPK1 HNF1B IGF1R ITGAE KCNK7 KHDRBS1 LMCD1 MEF2B MESP2 MXD4 NEBL NFIC NFIL3 NKX2-8 NOC2L NR4A2 OLIG2 OSBPL7 PDE4B PDE6D PDK3 PDSS2 PIP4K2C PKN1 POLD4 PPM1A PROX1 PTPRS RAB25 RELA RPS6KA4 SCN7A SLC39A12 SLC6A15 SPTBN1 TET2 THBS2 TPR TRPM7 TRPV4 USP20 USP50 WFIKKN2 XPA
Column: 12864_2024_10508_MOESM4_ESM.xlsx-Sheet1-Unnamed_386

Genes (66): CAPN2 DDHD1 DDX4 DIRAS1 DIRAS3 DMD DNAH7 DNAJC27 DRG1 DUSP2 ECI2 EPHA1 ERCC3 ERCC6L FER FGL2 GAK GDF10 GK GLE1 GPIHBP1 HIPK2 HNF4G IGHMBP2 ITGAL KCNN1 LAMP1 LMO2 MEF2C MGA MXI1 NEMF NFIL3 NFIX NKX3-2 NPM3 NR4A3 OLIG3 OSBPL8 PDK4 PDLIM1 PDPK1 PDXK PIP5K1A POLE PPM1B PROX2 PSMC5 PTPRT RAB2B RFX2 RPS6KA5 SACK1H SCN8A SLC39A14 SLC6A2 SPTBN2 TET3 THBS3 TPRKB TSPOAP1 TTBK1 USP3 USP51 WNK3 XPNPEP1
Column: 12864_2024_10508_MOESM4_ESM.xlsx-Sheet1-Unnamed_387

Genes (66): CAPN3 DDHD2 DDX46 DLD DMRT1 DNAH9 DNM1 DNM2 DUSP22 EEF1A1 EEF2 EPHA2 ERCC6 ERCC6L2 FBXO7 FES FIGN GALK1 GDF11 GLIPR2 GLUD1 GPR37 HIPK3 HNRNPDL IKBKB ITGAM KCNQ4 LCK LMO3 MEF2D MITF MYB NES NFIX NFKB1 NHERF4 NKX6-1 NR5A1 NRL ONECUT1 OSBPL9 PDLIM5 PDPK1 PDXP PEDS1 PIP5K1B POLH PRICKLE1 PRRX1 PTPN2 PTPRU RAB33B RFX5 RPS6KA6 SCN9A SLC39A6 SLC6A20 STAM THBS4 TRADD TTBK2 TUSC3 USP39 USP53 WNK4 XPNPEP3
Column: 12864_2024_10508_MOESM4_ESM.xlsx-Sheet1-Unnamed_388

Genes (67): CAPN8 DDX51 DMC1 DMRT2 DNAJA1 DNM1L DRG1 DUSP23 EEFSEC ENPP4 EPHA3 ERCC6L FANCM FGFR1 FGR FIGNL1 GART GDF2 GLRX3 GLUL GRB14 HK1 HNRNPL IKBKE ITGAV KCNS1 LIN7C LMO4 LRRC38 MEIS1 MIXL1 MYBBP1A NEXN NFKB1 NFKB2 NKX6-3 NR5A2 ONECUT2 OSCP1 PAF1 PDLIM7 PDXK PECAM1 PHACTR1 PIP5K1C POLK PRICKLE2 PRRX2 PTPRZ1 RAB35 RARG RFX6 RIGI RPS6KB1 SCNN1A SLC39A8 SLC6A3 STAM2 TKT TMLHE TRAF4 TTK UNC80 USP44 USP54 XIAP YARS2
Column: 12864_2024_10508_MOESM4_ESM.xlsx-Sheet1-Unnamed_389

Genes (65): CAPN9 DGKA DHX16 DMRT3 DNA2 DNAJA2 DNM3 EEF1A1 EFL1 ENTPD4 EPHA4 ERCC6L2 FARS2 FGFR2 FIZ1 FKBP15 GBP1 GDF3 GLTP GLYR1 GRB2 HK2 HNRNPU INO80 ITGB1 KCNS2 LMX1A LRRC3C MEIS2 MKX MYBL1 NFKB2 NFX1 NID1 NOBOX NR6A1 ONECUT3 OTOP1 PARP2 PEAK1 PEF1 PEX14 PHACTR2 PIP5KL1 POLR2A PRICKLE3 PTF1A PXYLP1 RAB3A RFX7 RPS6KB2 RUVBL2 SCNN1B SLC40A1 SLC6A4 STARD10 TLL1 TMX1 TRAP1 TWF1 USP45 USP7 YWHAB ZBTB16 ZDHHC13
Column: 12864_2024_10508_MOESM4_ESM.xlsx-Sheet1-Unnamed_390

Genes (65): CAPNS1 DGKB DHX29 DMRTA1 DNAH10 DNAJA3 DPH6 DUSP3 EFTUD2 ENPP4 ENTPD5 EPHA5 FANCM FARSB FGFR3 FKBP1A FNTA GBP2 GDF6 GMDS GRB7 HNRNPU HOMEZ INSR ITGB3 LETM1 LMX1B LRRK2 MEN1 MLH1 MYBL2 NFX1 NFXL1 NIPBL NPAS2 NRF1 OSR1 OTOP2 PATZ1 PEX7 PFKFB1 PFN4 PHACTR3 PKDCC POLR2C PRIM1 RAB42 RAD23B RAD50 RFX8 RPS6KC1 SCNN1G SLC41A1 SLC6A5 SNW1 STARD13 TLL2 TMX3 TRIB1 TXK USP49 USP8 ZBTB38 ZDHHC17 ZNF202
Column: 12864_2024_10508_MOESM4_ESM.xlsx-Sheet1-Unnamed_391

Genes (66): ABCB8 ALS2CL CAPS DGKD DHX34 DMRTA2 DNAH11 DNAJC27 DROSHA DUSP4 EGFR ENTPD4 EPHA6 FARS2 FBP1 FGFR4 FKBP1B FRS2 GCH1 GDF7 GMPS GNA11 GNPDA1 GSG1 HOPX HSPA5 INSRR ITGB4 LONP1 LTF MCOLN1 MEOX1 MLX MYC NFXL1 NFYB NMD3 NPAS3 NRIP1 OSR2 OTOP3 PFKFB2 PGRMC1 PHACTR1 PHACTR4 PHC1 PKMYT1 POLR2F PRIMPOL RAB44 RAD9A RARA RORA RPS6KL1 SEC61A1 SLC41A2 SLC6A6 SP1 STARD3NL TMX4 TNFAIP6 TRIB2 TYK2 USP51 USP9X ZDHHC2
Column: 12864_2024_10508_MOESM4_ESM.xlsx-Sheet1-Unnamed_392

Genes (66): APBA3 ASIC3 CAPS2 DGKG DHX38 DNA2 DNAH12 DNM1 DSTYK DUSP5 EHD1 ENTPD5 EPHA7 FARSB FER FGGY FKBP4 FRS3 GCK GDF9 GNAT2 GNPNAT1 GPD1L GSK3B HOXA1 HSPA8 IPPK ITGB5 LPAR2 MALT1 MESP1 MLXIP MYCN NFYB NHLH1 NME1 NPAS4 NSD1 OTP P2RX1 PFKFB3 PHACTR2 PHB1 PHF1 PI3 PKN2 POLR2K PRKACA RAB4A RAX RBBP8 RORB RYK SEC61G SLC33A2 SLC41A3 SLC6A8 SREBF1 STARD5 TNNC1 TPH1 TRIM21 TYRO3 USPL1 UTRN ZHX2
Column: 12864_2024_10508_MOESM4_ESM.xlsx-Sheet1-Unnamed_393

Genes (66): APOA2 ATP13A2 CAPSL DHH DHX57 DNAH17 DNAH7 DNM1L DRC11 DUS2 DUSP6 EHD3 EPHB1 ERCC2 FBP1 FES FHIT FKBP6 FZD5 GDI2 GEM GNAZ GOLGA5 GPHN GSKIP HOXA10 HSPA9 ITGB6 M6PR MAP2K2 MESP2 MLXIPL MYF5 NHLH1 NHLH2 NOD2 NOX5 NR1D1 OLIG1 OTX1 P2RX3 PFKFB4 PHACTR3 PIF1 PIK3R1 PKN1 PKN3 POLR3F PRKCA RAB4B RBPJ REXO2 RORC SBK1 SEC63 SLC45A1 SLC8A1 STARD7 STRN TNNC2 TPH2 TRIM68 UHMK1 VASH1 VAT1 ZHX3
Column: 12864_2024_10508_MOESM4_ESM.xlsx-Sheet1-Unnamed_394

Genes (66): ARHGEF1 ATP1A3 CARS2 DHX36 DNAH1 DNAH3 DNAJA1 DNM3 DRC11L DUSP7 DYNC1LI1 EHD4 EPHB2 FER FGFR1 FICD FKBP7 GAS6 GDNF GIMAP2 GNA11 GPD1L GPN3 GRHPR GSN HOXA13 HSPE1 ITGB8 MAP2K6 MAP3K5 MGA MND1 MYOD1 NHLH2 NKRF NOP58 NR1D2 OLIG2 ORAI1 OTX2 P2RX4 PFKL PHACTR4 PIK3CA PIP4K2A PLK2 POLE POLR3K PRKCB RAD54L2 RBPJL REXO4 RREB1 SCYL2 SFXN1 SLC45A2 SLC8A2 STARD8 TAF10 TPD52 TRIML1 TXN ULK1 VASH2 VAT1L ZNF174
Column: 12864_2024_10508_MOESM4_ESM.xlsx-Sheet1-Unnamed_395

Genes (66): ARHGEF15 ATP2A2 CASK DHX58 DNAH5 DNAJA2 DPH6 DQX1 DUSP8 DYNC1LI2 EHHADH EPHB3 FES FGFR2 FKBP8 FKTN GFRAL GHRH GIMAP4 GNAT2 GPHN GRK2 GSTM3 GTPBP2 HOXA2 HSPH1 IRAK2 ITGBL1 MAP3K13 MED1 MITF MNX1 MYOG NKRF NKX1-2 NPM1 NR1H2 OLIG3 OVOL2 P2RX5 PFKM PHF6 PIK3R5 PIP4K2B PKD1L2 PLK3 POLR3D POP5 PRND RECQL REL RGN RUNX1 SCYL3 SFXN2 SLC45A3 SLC8A3 STOML2 TAF12 TPT1 TRIML2 TXN2 ULK2 VCPIP1 WT1 ZNF318
Column: 12864_2024_10508_MOESM4_ESM.xlsx-Sheet1-Unnamed_396

Genes (66): ABCB10 ATP6V0C BST2 CASQ1 DIDO1 DNAH6 DNAJA3 DSCC1 DSTYK DUSP9 DYNC2H1 EIF2AK1 EPHB4 FGFR1 FGFR3 FKBP9 FLT1 GHRL GIMAP6 GNAZ GPR139 GRK3 GSK3A GTF2B GTPBP3 HOXA3 HUNK ITK IZUMO1R MCF2 MIXL1 MKRN2 MSC NACC1 NKX1-2 NKX2-2 NPNT NR1H4 ONECUT1 P2RX6 PAX1 PFKP PICALM PINX1 PKD2 PLXNA1 PRKAA1 PRNP PSTPIP2 PTGES3 RELA REM2 RNASEH1 RUNX2 SFXN3 SGK1 SLC45A4 SLC8B1 STRA6 TBX2 TRIP4 TRPM2 TXNDC12 ULK4 XPNPEP1 ZACN
Column: 12864_2024_10508_MOESM4_ESM.xlsx-Sheet1-Unnamed_397

Genes (66): ACHE ATP6V0D1 CASQ2 CCAR2 DIS3L2 DNAH7 DNAJC21 DUS2 DUT DYRK1A EIF2AK2 EPHB6 ERCC2 FGFR2 FGFR4 FLT1 FLT3 GHSR GIMAP8 GPN3 GPR151 GRK4 GTF2F1 GYS1 HOXB1 HRAS HYOU1 ITM2B JAG1 MCF2L2 MKX MRPL17 MSGN1 NANOG NKX2-2 NKX2-3 NPTXR NR1I2 ONECUT2 P2RX7 PAX2 PGK1 PICK1 PKIA PLEK PLXNA2 PTER PTRH1 RAG2 RASA3 RFX2 RHOC RNASET2 RXRA SFXN4 SGK2 SLC46A1 SLC9A1 STXBP6 TBX6 TRPV4 TXNDC5 UMOD VRK1 XPNPEP2 ZC3HC1
Column: 12864_2024_10508_MOESM4_ESM.xlsx-Sheet1-Unnamed_398

Genes (66): ACTN4 ATP6V1E1 CASR CIMAP3 DLK1 DNAH9 DNER DUS4L DYRK1B ECE1 EIF2AK3 ERAL1 FGFR3 FICD FLT3 FLT4 G3BP1 GIMD1 GIP GPR152 GRK5 GTPBP2 HOXB13 HSF1 HSP90AB1 IARS2 ITM2C JAK2 MACROH2A1 MGST2 MLX MSH2 MVB12A NCOA2 NKX2-3 NKX2-4 NR2C1 NRAP ODAD3 ONECUT3 PANX1 PAX3 PGK2 PKIB PLXNA4 PML PTGIS PTRH2 RARG RFX5 RHOF RNF139 SALL1 SCN1B SFXN5 SIK1 SLC4A1 SLC9A2 SVIL TEAD3 TTC28 TXNL1 UMODL1 VRK2 XPNPEP3 ZCCHC13
Column: 12864_2024_10508_MOESM4_ESM.xlsx-Sheet1-Unnamed_399

Genes (66): ADA2 CACNA1G CASTOR1 CCDC88A DMD DNAJA1 DNMT1 DYNC1LI1 DYRK2 ECEL1 EIF2AK4 ERBB2 FGFR4 FIGN FLT4 FNTB GIT1 GK GPSM2 GRPEL1 GTPBP3 HACD2 HLTF HOXB2 HSP90AB1 HSP90B1 IDE ITPK1 JAK3 MIF MLXIP MSH3 MYD88 NEUROD1 NKX2-4 NKX2-5 NR2C2 NRAS OSR1 PANX3 PAX4 PGM2L1 PKD2 PKIG PLXNB1 POLE4 PTPN1 QTRT1 RBL1 RFX6 RPE65 RRAD SALL2 SIDT1 SIK3 SLC10A6 SLC4A10 SLC9A3 SYP TFDP1 TUBA4A TXNRD1 UNC13A VRK3 YOD1 ZCCHC14
Column: 12864_2024_10508_MOESM4_ESM.xlsx-Sheet1-Unnamed_400

Genes (66): AGXT CACNB3 CAT CDKN1A DMRT1 DNAJA2 DNMT3A DYNC1LI2 DYRK3 ECHDC2 EIF2B2 ERBB3 FICD FIGNL1 FNTB FPGT GIT2 GLUD1 GPX3 GSK3B HACD3 HLTF HOXB8 HSP90AB1 HSPA6 HYAL2 IDNK JAK1 JAKMIP1 MLST8 MLXIPL MSH6 NEUROD2 NKX2-5 NKX2-6 NKX3-1 NR2E3 NRG1 OSR2 PAX5 PEX5L PGS1 PKD2L1 PLCB1 PLXNB3 POLR2J QPCT RAD51C RBL2 RFX7 RPP25 RUVBL2 SALL3 SIDT2 SLC13A5 SLC4A3 SLC9A4 SLK SYT1 TMF1 TXNRD3 UBQLN1 UNC13B WEE1 ZC3H12A ZCCHC17
Column: 12864_2024_10508_MOESM4_ESM.xlsx-Sheet1-Unnamed_401

Genes (65): ALDH3A2 CACNG6 CBFA2T2 CDKN1B DMRT2 DNAJA3 DNMT3B DYNC2H1 DYRK4 EDEM2 EIF4A2 ERBB4 FIGN FLT1 FRK GKN1 GLUL GPX4 GSR HACE1 HOXC11 HRAS HSP90B1 IFIH1 ILK IRGC JAK2 JAM2 MNAT1 MNX1 MSX1 NEUROG1 NKX2-6 NKX2-8 NR2F2 NRL NSF OTP PAX6 PHKG2 PIEZO1 PKNOX2 PLCE1 PLXNC1 PON1 RABGEF1 RAD54L2 RCC1 RFX8 RPP30 SAR1B SATB1 SLC10A1 SLC16A3 SLC4A5 SLC9A6 SMG1 SYT10 TWIST1 TYR UNC13C UNC5C WEE2 ZCCHC2 ZRANB1
Column: 12864_2024_10508_MOESM4_ESM.xlsx-Sheet1-Unnamed_402

Genes (66): ACR APOA2 CBFA2T3 CDKN2D CHRNA2 DMRT3 DNAJC27 DNMT3L DYRK1A ECI2 EDEM3 EIF4A3 ERCC3 FIGNL1 FLT3 FRK FTSJ1 GM2A GMPS GRAMD2B GSS HAUS7 HOXC4 HSP90AB1 HSPA6 IGF1R IRAK1 ITPA JAK3 JAM3 MOB1A MSC MSX2 NEUROG2 NKX2-8 NKX3-2 NR3C1 NUF2 OTX1 PAX7 PI4K2A PIEZO2 PLAUR PLEC PLEKHG1 PMVK PON3 RABGGTA RAG1 RNF20 RORA RPP38 SATB2 SLC10A2 SLC25A22 SLC4A7 SLC9A7 SMC4 SNRK SYT11 TYRP1 USF1 USP32 USP37 WNK2 ZCCHC24
Column: 12864_2024_10508_MOESM4_ESM.xlsx-Sheet1-Unnamed_403

Genes (64): ADAM30 ATF2 CBL CHRNA3 CIB1 DMRTA1 DNM1 DNPEP DYRK1B EEF2 EIF4G1 ERCC6 FLT1 FLT4 FTSJ3 FURIN GMFB GNAI1 GRB2 GTF2F2 HCLS1 HOXD1 HSP90B1 HSPD1 IGHMBP2 IRAK3 JAML KATNA1 KIF15 MOB3C MSGN1 MTERF1 NFATC1 NKX3-2 NKX6-1 NR3C2 NUMA1 OTX2 PAX9 PI4K2B PITPNA PLEKHG3 PLSCR1 PNCK POU3F3 RARA RECQL RORB RPP40 RUVBL2 SIRT1 SLC10A4 SLC34A1 SLC4A8 SLC9A9 SPEG SRPRA SYT12 TYW5 USF2 UTRN VCAN WNK3 ZCCHC4
Column: 12864_2024_10508_MOESM4_ESM.xlsx-Sheet1-Unnamed_404

Genes (65): ADAM33 BAX CBLB CHRNB2 COMMD1 DMRTA2 DNM1L DNTT DYRK2 EEFSEC EIF5B ERCC6L FLT3 FPGS FUT8 GNAI3 GNAQ GRB7 GUCY2C HDAC1 HOXD3 HSPA6 IKBKB IRAK4 KATNAL1 KCTD10 KIF15 KIF1A MSH2 MSTN MTF1 NFATC2 NKX6-1 NKX6-3 NR4A2 NVL OVOL2 PBX3 PIGF PITPNB PLEKHG5 PLEKHH2 PLXND1 POFUT4 PPIP5K1 PPP2CA RASGRP1 RNASE1 RORC RPS3 SCML4 SIX1 SLC10A7 SLC38A3 SLC5A2 SLC9B2 SPHK1 SYT13 TBCC UEVLD VIL1 VRK1 WNK4 YWHAH ZCCHC7
Column: 12864_2024_10508_MOESM4_ESM.xlsx-Sheet1-Unnamed_405

Genes (65): ADAMDEC1 BOK CBR3 CNGA4 CST11 DNA2 DNM3 DPEP1 DYRK3 EFL1 ENPP1 ERCC6L2 FLT4 FRK FUT4 FYN GNAL GNB5 GREM1 GUCY2D HDAC2 HP1BP3 IKBKE IRGC ITGB1BP1 KATNAL2 KDR KIF1A KIF22 MSX1 MTF2 MYC NFATC3 NKX6-3 NOBOX NR4A3 OLA1 PAX1 PBX4 PIGN PITPNM1 PLEKHG6 PLS1 PPIL1 PPIP5K2 PPP3CA RBM4B RNASE12 RPTOR SAMHD1 SIN3B SIX2 SLC11A1 SLC39A1 SLC5A3 SLC9C1 SRC SYT14 TOR1A UGDH VLDLR VRK2 YES1 ZBTB17 ZCCHC8
Column: 12864_2024_10508_MOESM4_ESM.xlsx-Sheet1-Unnamed_406

Genes (64): ACVR1B ADAMTS4 CANT1 CBR4 CST7 DDX23 DNAH7 DNMT1 DPF1 DYRK4 EFTUD2 ENTPD1 FANCM FPGS FUT8 FYN G2E3 GNAO1 GPC3 GRHL1 H6PD HDAC3 HR INO80 ITPA KCNMB3 KHDRBS1 KIF22 KIF23 KITLG MSX2 MTOR MYCBP2 NFATC4 NOBOX NPAS2 NR5A1 OTOF PAX2 PCBP1 PIGO PITPNM2 PLS3 POT1 PPP3CB PRKAA2 PTPN12 RBX1 RNASEH2A RREB1 SEC23IP SIRT6 SIX3 SLC12A1 SLC39A13 SLC5A5 SNAP25 SRPK2 SYT16 TOR3A VSNL1 WDCP ZCWPW1 ZNF653
Column: 12864_2024_10508_MOESM4_ESM.xlsx-Sheet1-Unnamed_407

Genes (64): ADAMTS7 AKT2 CCBE1 CCDC88A CST8 DIRAS1 DNAJA1 DPF2 DPH6 EEF2 EGFLAM EIF3F ENTPD7 FARS2 FRK FYN GAK GNAS GPHB5 GRHPR HACL1 HDAC4 HSF2 INSR KDR KIF15 KIF23 KIF27 KL LATS1 MTA3 MXD1 MYO9A NFE2 NPAS2 NPAS3 NR5A2 P3H4 PAX3 PCBP3 PIK3C2A PKD1 POF1B PPP1R12A PRKACA PRMT5 PTPN6 RC3H1 RNASEL RUNX1 SGPP1 SIX4 SLC12A2 SLC39A2 SLC5A6 SMARCC2 STK10 SYT17 TCIRG1 TUBB4A VAT1 VWA2 WDR45 ZCWPW2
Column: 12864_2024_10508_MOESM4_ESM.xlsx-Sheet1-Unnamed_408

Genes (65): AFG3L2 BRD2 CCDC47 CEP131 CSTL1 DNAJA2 DPF3 DPYD EEFSEC EGFR EIF3H EP400 FARSB FYN G2E3 GALK1 GALNT1 GNAT3 GPI GRIK5 GRIN3A HADH HDAC5 IFIH1 INSRR KIF11 KIF1A KIF24 KIFC2 KLB LCK MTF1 MXD4 MYO9B NFE2L1 NPAS3 NPAS4 NR6A1 PAFAH1B1 PAX4 PDX1 PIK3C2B PKD2 POLB PPP1R12B PRKACB PRMT8 RCHY1 RNGTT RUNX2 SGPP2 SH3BP2 SIX6 SLC12A4 SLC39A4 SLC5A7 SMC4 STK11 SYT2 TMC1 TUBB6 VAT1L VWCE WWC1 ZDBF2
Column: 12864_2024_10508_MOESM4_ESM.xlsx-Sheet1-Unnamed_409

Genes (63): AGBL5 BRSK1 CCS CIB2 CYTH3 DNAJA3 DPH3 DSTYK EFL1 EHD1 EIF4A2 EPHA1 FBP1 GAK GALNT10 GART GNL2 GPIHBP1 GRIN2C GRIPAP1 HADHA HDAC6 IGHMBP2 IPPK KIF12 KIF22 KIF27 KLRD1 LLGL1 MTF2 MXI1 NAMPT NFE2L2 NPAS4 NPM1 NRF1 PANX1 PAX5 PGR PIK3C2G PKD2L1 PPP1R14A PPP1R9A PRKAG1 PRPH2 RGN RUVBL2 RXRA SIAE SKIL SKP1 SLC12A5 SLC39A5 SLC5A8 SREBF1 STK17A SYT4 TMC2 TUFM VCAM1 VWDE WWC2 ZDHHC20
Column: 12864_2024_10508_MOESM4_ESM.xlsx-Sheet1-Unnamed_410

Genes (64): BRCC3 CAMK1 CCT6A COMMD1 DENND4B DNAJC21 DPYD DRC11 DUS2 EFTUD2 EHD3 EIF4A3 EPHA2 FER GAL3ST4 GALK1 GALNT11 GBP1 GNL3L GPNMB GRIN3B GRM5 HCK HDAC7 IKZF1 KIF13A KIF23 KIFC2 KLRK1 LONP1 MTOR MYB NBL1 NFE2L3 NPM1 NR1D1 OLIG1 PARK7 PAX6 PHOX2B PIK3C3 PKD2L2 PPP1R14B PPP1R9B PRKAG2 PRPS1 RIOX1 SALL1 SKOR1 SLC12A6 SLC39A7 SLC5A9 SLU7 SMG6 SP1 SSRP1 STK17B SYT6 TMCO1 VIPAS39 VPS4A WDR49 WWC3 ZFAND1
Column: 12864_2024_10508_MOESM4_ESM.xlsx-Sheet1-Unnamed_411

Genes (63): C1R CCT6B CDK11B COQ9 DIS3 DNER DRC11L DRP2 DUS4L EGFR EHD4 EIF5B EPHA3 FES GALK1 GALNT12 GART GBP2 GPHN GPRC5A GRM6 HCN1 HDHD2 IKZF2 ITPR3 KIF13B KIF27 KIFC3 KNG1 MDN1 MXD1 MYBBP1A NCAPG2 NFIA NR1D1 NR1D2 OLIG2 PARP1 PAX9 PIK3CA PITX1 PLEKHA8 PPP1R14C PRKAG3 PRKCE PSAP RNF139 SALL2 SKOR2 SLC12A7 SLC39A9 SLC6A1 SLC9D1 SMPD1 STK24 STRN SUPT5H SUPV3L1 SYT7 VKORC1 XIAP ZFAND2A ZZEF1
Column: 12864_2024_10508_MOESM4_ESM.xlsx-Sheet1-Unnamed_412

Genes (64): ACTN3 C1S CCT8 CDK17 CRYM DNAJB1 DNMT1 DSC1 DYNC1LI1 EGLN3 EIF2AK1 ELAC1 EPHA4 FGFR1 GALNT1 GALNT13 GBP1 GCH1 GPN1 GPRC5C GRPEL1 HELQ HERC2 IKZF3 IRAK2 KCNIP2 KIF14 KIFC2 LAMA2 LONP1 MAP3K12 MXD4 MYBL1 NCF1 NFIB NR1D2 NR1H2 NTPCR OLIG3 PBX3 PCSK9 PIK3CB PITX2 PLSCR4 PPP1R14D PRKCA PRKN PSMD7 RNF145 SALL3 SLC12A8 SLC4A11 SLC6A11 SMAD1 SMPD3 STK26 STRN3 SYT8 TAF10 TDP2 TMEM165 VKORC1L1 YWHAZ ZFAND2B
Column: 12864_2024_10508_MOESM4_ESM.xlsx-Sheet1-Unnamed_413

Genes (62): ACTN4 ARK2C CCT8L2 CDK4 CST7 DNMT3A DSG2 DYNC1LI2 EHD1 EIF2AK2 ELAC2 EPHA5 FAF2 FGFR2 GALNT10 GALNT14 GBP2 GCK GPSM2 GRK2 GSS HES1 HFM1 IKZF4 ITK KCNJ10 KIF16B LAMA3 MAP3K5 MDN1 MXI1 MYBL2 NCF2 NFIC NR1H2 NR1H4 NUDT1 ONECUT1 PBX4 PDGFA PIK3CD PKNOX1 PLSCR5 PPP1R15B PRKCB PRNP PSMF1 SATB1 SLC12A9 SLC4A9 SLC6A12 SMAD2 SMPDL3A STK3 STRN4 SYT9 TBR1 TERF2 TMEM175 WWOX ZC3HC1 ZFAND3
Column: 12864_2024_10508_MOESM4_ESM.xlsx-Sheet1-Unnamed_414

Genes (64): ADGRE5 CAPN10 CD22 CDKN1A DGCR8 DNMT3B DSG3 DYNC2H1 EHD3 EIF2AK3 ENDOD1 EPHA6 FARP2 FGFR3 GALNT11 GALNT15 GCH1 GEM GREM1 GRK3 GSTA4 HEY2 HIBADH IKZF5 ITM2B KCNJ13 KIF18A LAMA4 LONP1 MAPK14 MOCS3 MYB MYC NCF4 NFIL3 NR1H4 NR1I2 NUDT12 ONECUT2 PDGFRA PDX1 PIK3CG PKNOX2 PLTP PPP1R16B PRKCD PROM1 PSPH RNF2 SATB2 SLC13A1 SLC5A1 SLC6A13 SMAD3 SMPDL3B STK31 STUB1 SYTL2 THUMPD3 TMEM37 TOX4 XDH ZFAND4 ZFYVE26
Column: 12864_2024_10508_MOESM4_ESM.xlsx-Sheet1-Unnamed_415

Genes (64): ANXA5 CASP7 CD248 CLK3 DNMT3L DNPH1 DSG4 DYRK1A EHD4 EIF2AK4 ENDOU EPHA7 FGFR4 FRAT1 GALNT12 GALNT16 GCK GIMAP2 GREM2 GRK4 GSTM3 HIF1A HIPK1 IMPDH1 ITM2C KCNK17 KIF18B LAMA5 MAPK8IP2 MDN1 MSH4 MYBBP1A MYCN NCKAP1L NFIX NR1I2 NR2C1 NUDT18 ONECUT3 PER1 PES1 PIK3R4 PLAG1 PPP1R1A PPP3CC PRKCE PSTPIP1 PTF1A PTGR3 RORA SIRT1 SLC13A2 SLC5A4 SLC6A15 SMAD4 SND1 STK32A SYTL3 TBC1D10A TMEM38A TRMT2A TSPYL1 ZFAND5 ZPR1
Column: 12864_2024_10508_MOESM4_ESM.xlsx-Sheet1-Unnamed_416

Genes (64): ACAA1 ADCY6 APCS CASP9 CD34 CLK4 DNPEP DST DYRK1B EFEMP2 EHHADH EIF2B2 ENOPH1 EPHB1 FICD GALNT13 GALNT17 GAPDH GEM GIMAP4 GRK5 GRM3 GYG1 HIPK2 HM13 ING2 ITPK1 KCNK4 KIF19 LAMB1 MAPKAPK5 MYBL1 MYF5 MYO1F NCS1 NFKB1 NR2C1 NR2C2 NTPCR NUDT2 OSR1 PFKP PGR PIKFYVE PLAGL1 PPP1R1C PRF1 PRKCH PTH1R PTPN3 RORB SIX1 SLC13A3 SLC6A2 SLC6A9 SMAD5 SSH1 STK32B SYTL4 TFDP1 TMEM38B TSR3 UBE2T ZFAND6
Column: 12864_2024_10508_MOESM4_ESM.xlsx-Sheet1-Unnamed_417

Genes (64): ACAD11 ANKRA2 ASPN CD4 CELA2A DCAF1 DNTT DTNA DYRK2 EIF2AK1 EIF4A2 ELAVL1 ENPP1 EPHB2 FIGN GALNT14 GALNT18 GAS6 GIMAP2 GIMAP6 GRM7 GSK3B HACL1 HIPK3 HMGA1 INO80 JAK1 KCNK7 KIF1B LAMB2 MAPRE3 MYBL2 MYOD1 NDP NFKB2 NR2C2 NR2E3 NUBP2 NUDT1 NUDT22 OSR2 PHF6 PHOX2B PIM2 POU1F1 PPP1R2 PRKCI PSEN1 PTPA PTPN4 RORC SIX2 SLC13A4 SLC6A20 SLC9A5 SMYD3 SSH3 STK32C SYTL5 TMEM63A TUT1 TWIST1 WAC ZFHX2
Column: 12864_2024_10508_MOESM4_ESM.xlsx-Sheet1-Unnamed_418

Genes (65): ACADM AP2A1 ATP2A2 CD93 CLCA1 DMPK DPEP1 DTNB DYRK3 EIF2AK2 EIF4A3 ENDOG ENPP2 EPHB3 FIGNL1 GALNT15 GALNT2 GIMAP4 GIMAP8 GLMN GRP GSPT1 HADH HK1 HNRNPU INSM1 JAK2 KCNN1 KIF1C LAMC2 LPIN1 MTCP1 MYC MYOG NENF NFX1 NR2E3 NR3C1 NUDT12 NUDT4 OTP PEX1 PHIP PIM3 PITX1 POU2F1 PPP1R3B PRKCQ PTPRD PTPRO RALBP1 RPS29 SIX3 SLC14A1 SLC6A3 SLC9A8 SNAI1 STK33 STS TEX2 TMEM63B TWNK USHBP1 ZC3H4 ZFHX3
Column: 12864_2024_10508_MOESM4_ESM.xlsx-Sheet1-Unnamed_419

Genes (65): ACADVL ATF2 BAIAP3 CDA CLCA2 DPF1 DTX1 DYRK4 EFEMP1 EIF2AK3 EIF4G1 ENPP3 EPHB4 FCER1G FLT1 GALNT16 GALNT3 GIMAP6 GIMD1 GRPEL1 GSPT2 HAND2 HEXIM2 HK2 HOXA10 INSM2 JAK3 KCNQ4 KIF20A LANCL1 LPIN3 MYCN NACC1 NET1 NFXL1 NISCH NR3C1 NR4A2 NUDT18 OTX1 PEX1 PEX6 PI4K2A PIP4K2A PITX2 POU2F3 PPP1R8 PRKCZ PTPRN PTPRT RBP4 RPTN SIX4 SLC14A2 SLC6A4 SNAI2 STK35 STYX THBS1 TMEM63C TRPM4 UNG VAPA ZFHX4 ZNF692
Column: 12864_2024_10508_MOESM4_ESM.xlsx-Sheet1-Unnamed_420

Genes (64): ADH5 BCL10 BGLAP CDADC1 CLPP DPF2 DTX3L ECI2 EIF2AK4 EIF5B ENPP5 EPHA8 EPHB6 FLNA FLT3 GALNT17 GALNT4 GIMAP8 GK GSKIP GSS HCFC1 HNRNPU HPS4 HYAL2 IRF1 KATNA1 KCNS1 KIF20B LCP1 LPXN MYF5 NANOG NF1 NFYB NR4A2 NR4A3 NRTN NUDT2 OTX2 PEX6 PIK3R1 PIP4K2B PKNOX1 POU3F1 PPP2R2A PRKD1 PSMC4 PTPRT QTRT2 RHAG RTL4 SIX6 SLC15A1 SLC6A5 SNAPC3 STK36 SULF1 TIMD4 TPCN1 USB1 VPS4A ZFR ZNHIT1
Column: 12864_2024_10508_MOESM4_ESM.xlsx-Sheet1-Unnamed_421

Genes (63): ALDH3A2 BCL2L1 C1R CDC34 COPS5 DPF3 DTX4 EEF2 EIF2B2 ENG ENPP6 ERAL1 ERN2 FLRT3 FLT4 GALNT18 GALNT5 GIMD1 GLUD1 GTF2F1 GTF2F2 HCN1 HSD11B1 HSPA5 ID3 IRF2 KATNAL1 KCNS2 KIF21A LDLRAP1 LRRFIP1 MYOD1 NCOA2 NGEF NHLH1 NR4A3 NR5A1 NUDT22 OVOL2 PARD6A PGP PIP4K2C PIWIL1 PKNOX2 POU3F2 PPP2R2B PRKDC PSMC5 RAB10 RAB11FIP2 RHBG RTN4IP1 SKIL SLC15A2 SLC6A6 SOX1 STK39 SULF2 TLN1 TPCN2 WNT3A XRCC1 ZFR2
Column: 12864_2024_10508_MOESM4_ESM.xlsx-Sheet1-Unnamed_422

Genes (63): APEX1 BRSK1 CABP5 CDC42 CPXM1 DPH3 DUT EEFSEC EIF4A2 ENPP1 ENPP7 ERBB2 FGR FMO4 FZD9 GALNT2 GALNT7 GK GLUL GTPBP1 GUCA1B HCN2 HSD17B1 HSPA8 IRF4 ITIH1 KATNAL2 KIF21B LEP LETM1 LYL1 MYOG NEIL3 NHLH2 NODAL NR5A1 NR5A2 NUDT4 PAX1 PDCD10 PIP5K1A PIWIL2 PLAG1 PLPP1 POU3F3 PPP2R2C PRKG1 RAB11FIP3 RAB14 RAD51C RHCE RXRA SKOR1 SLC15A3 SLC6A8 SOX10 STK4 SYNJ1 TLN2 TRPA1 XRN1 YWHAH ZGRF1
Column: 12864_2024_10508_MOESM4_ESM.xlsx-Sheet1-Unnamed_423

Genes (62): BCAT2 CABP7 CADM4 CDC42BPA CTRL DPYD DYRK2 EFL1 EIF4A3 ENTPD1 ERBB3 FMO5 G6PD GALNT3 GALNT8 GLUD1 GMPS GRK1 GTPBP10 HCN4 HSPA5 HSPA9 IRF5 ITIH3 KCNMB3 KIF2A LEPROT MACROH2A1 MAF MCOLN1 MYRFL NEUROD1 NKRF NPPA NR5A2 NR6A1 PAX2 PEX1 PHYHIP PIP5K1B PKNOX2 PLAGL1 POU3F4 PPP2R5A PRKG2 PRUNE1 RAB11FIP4 RAB27A RAD54L2 RHCG RXRG SKOR2 SLC15A4 SLC8A1 SOX11 STK40 SYNJ2 TLR2 TRPC1 ZMAT1 ZNF653 ZNFX1
Column: 12864_2024_10508_MOESM4_ESM.xlsx-Sheet1-Unnamed_424

Genes (60): BLVRB CALR CASP9 CDC42BPG CTSB DRD1 DYRK3 EFTUD2 EIF4G1 ENTPD7 ERBB4 FPGS GALNT4 GALNT9 GCA GLUL GNAI1 GSK3A GTPBP4 HBEGF HDAC5 HSPA8 HTT IRF6 ITIH4 KDR KIF2B LGALS12 MAFA NACC1 NEUROD2 NKX1-2 NPRL3 NR6A1 NRF1 PAX3 PEX6 PIN1 PIP5K1C PKP2 POU2F1 POU4F1 PPP2R5B PRKX PSMC4 RAB27B RABEP1 RECQL RTBDN S100A2 SLC15A5 SLC33A2 SLC8A2 SMAD1 SOX12 STKLD1 TAB1 TLR4 TRPC3 ZMAT2
Column: 12864_2024_10508_MOESM4_ESM.xlsx-Sheet1-Unnamed_425

Genes (60): CALU CCDC88A CDC7 CTSH DRD2 DYSF EGFR EIF5B EP400 EPHX1 ERCC3 FRK GALNT5 GALNTL6 GMPS GNAI3 GRPEL2 GTPBP8 HELT HGF HIPK4 HSPA9 IBTK IRF7 KIF11 KIF2C LAMTOR1 LGALS3 MAFB NANOG NEUROG1 NKX2-2 NOX5 NPY NRF1 NRIP1 PAX4 PGP PIP5KL1 PKN1 PLEC POU2F3 POU4F2 PPP2R5D PRP4K PSMC5 RAB29 RABL3 RUVBL2 RYR1 S100A3 SLC16A12 SLC8A3 SMAD2 SOX13 STRADA TARS2 TOM1L1 TRPC4 ZMAT3
Column: 12864_2024_10508_MOESM4_ESM.xlsx-Sheet1-Unnamed_426

Genes (61): CANT1 CCNA2 CDH10 CH25H CTSW DRD5 DYTN EGLN3 ENPP1 EPDR1 EPHX2 ERCC6 FYN GALNT7 GCNT1 GNAI1 GNAL GUCY1A2 HAND1 HES1 HIF1A HSPE1 HTATIP2 IFNAR2 IRF8 KIF12 KIF3A LAMTOR2 LGI1 MAFF NEUROG2 NKX2-3 NR3C1 NRIP1 NSD1 NUCLEOLIN ORAI1 PAX5 PKDCC PLK1 PLPP1 PLPP3 POU3F1 POU4F3 PPP2R5E PRPS1 RAB11A RAB3B RACK1 RYR2 S100A7 SLC16A14 SLC27A1 SLC8B1 SMAD3 SOX17 STRADB TATDN1 TOM1L2 TRPC5 ZMAT4
Column: 12864_2024_10508_MOESM4_ESM.xlsx-Sheet1-Unnamed_427

Genes (60): CANX CDC25B CDH11 CHCHD4 CTSZ DRP2 DZIP1 EHD1 ENTPD1 EPHA1 EPHX3 ERCC6L GAK GALNT8 GCNT3 GNAI3 GNAO1 GUCY2C HESX1 HMGA1 HNF4A HSPH1 IGBP1 ILK IRF9 KIF13A KIF3B LHFPL4 MAFK NCOA2 NFATC1 NKX2-4 NRG1 NSD1 OLIG1 P2RX2 PAX6 PKMYT1 PLS1 POU3F2 POU6F2 PPM1D PPP3R1 PRUNE1 PSKH1 RAB11B RAB3C RALGAPB RYR3 SAMHD1 SLC16A2 SLC9A1 SMAD4 SMC4 SOX2 STYK1 TATDN2 TPCN1 TRPC6 ZMIZ1
Column: 12864_2024_10508_MOESM4_ESM.xlsx-Sheet1-Unnamed_428

Genes (60): CBLC CDC37 CDH12 CIAPIN1 DDI1 DSC1 DZIP1L EHD3 ENTPD7 EPHA2 EPHX4 ERCC6L2 GALK1 GALNT9 GGT1 GNAL GNAS GUCY2D HEXB HPCAL4 HSP90AB1 HUNK IKBKB IRAK1 IRX1 KIF13B KIF3C LINGO1 MAK NEUROD1 NFATC2 NKX2-5 NRG2 OLIG1 OLIG2 PAX7 PKD1L2 PKN2 PLS3 POU3F4 PPARA PPP1CB PPP4R1 PSMC4 PSTK RAB18 RAB6A RAN SAP30L SCN10A SLC16A4 SLC9A2 SMAD5 SOX21 SUPV3L1 SYK TATDN3 TPCN2 TRPC7 ZMIZ2
Column: 12864_2024_10508_MOESM4_ESM.xlsx-Sheet1-Unnamed_429

Genes (59): CD320 CDH13 CDK5R1 DPP3 DSG2 DZIP3 EHD4 EP400 EPHA3 EPM2A ERH GALNTL6 GART GGT5 GNAO1 GNAT3 GUF1 HEY2 HPS1 HYOU1 IKBKE IL17F IRAK3 IRX2 KIF14 KIF4A LMBRD1 MAML1 NEUROD2 NFATC3 NKX2-6 NRG3 OLIG2 OLIG3 PAX9 PKN3 PMS2 POU4F1 PPARD PPP1R12C PPP4R2 PSMC5 PSTPIP2 PTK2 RAB25 RAB6B RAP1GAP SC5D SCN11A SLC16A5 SLC9A3 SMYD3 SOX3 TAF1 TAP2 TDP1 TREM2 TRPM1 ZMYM2
Column: 12864_2024_10508_MOESM4_ESM.xlsx-Sheet1-Unnamed_430

Genes (59): CDC50A CDH1 CDH15 CDK5R2 COQ7 DPP9 DSG3 EBF1 EHHADH EPDR1 EPHA4 ERAP1 ERO1A GAMT GBP1 GGT7 GNAS GNL2 HACL1 HEYL HPS4 IARS2 IKBKG IRAK1 IRAK4 IRX3 KIF16B KIF5A MAML2 NEUROG1 NFATC4 NKX2-8 NRG4 OLIG3 ONECUT1 PBX3 PLK2 PODN POU4F2 PPP4R3A PRDM1 PRKD2 PTK7 RAB11A RAB2B RAB8A RASA3 RBM11 SCAPER SCN1A SLC16A6 SLC9A4 SNAI1 SOX30 TAOK1 THEM5 TRIM72 TRPM2 ZMYM3
Column: 12864_2024_10508_MOESM4_ESM.xlsx-Sheet1-Unnamed_431

Genes (59): CDH16 CDH24 CDKN1A CP DSG4 EBF2 EIF2AK1 ENPEP EPHA1 EPHA5 ERAP2 ETFA GART GBP2 GID4 GNAT3 GNL3L HCAR2 HGD HRG IDE IKZF3 IRAK3 IRX4 KIF18A KIF5B LATS1 MAML3 NEUROG2 NFE2 NKX3-2 NRP1 ONECUT1 ONECUT2 PBX4 PLK3 POF1B POU4F3 PPP4R4 PRDM16 PTPN2 RAB11B RAB33B RACGAP1 RASSF2 RBPMS SCD SCN1B SCN2B SLC16A7 SLC9A6 SNAI2 SOX5 TAOK3 TIGAR TOR1A TRPM6 TSPO ZMYM4
Column: 12864_2024_10508_MOESM4_ESM.xlsx-Sheet1-Unnamed_432

Genes (59): CDH17 CDHR3 CDKN1B CRYM DST EBF3 EIF2AK2 EPHA2 EPHA6 ERCC3 EXOSC10 F11 GATM GCH1 GLRX GNL2 GPHN HCK HGF HSPH1 IDH1 IL12RB2 IRX5 JCHAIN KIF18B KIF5C LCK MAX NFATC1 NFE2L1 NKX6-1 NSD3 ONECUT2 ONECUT3 PCBP1 PLXNA1 POLDIP3 POU6F2 PPP6R2 PRDM2 PTPN6 RAB18 RAB35 RAD51D RBKS RBPMS2 SCN3A SEC23A SLC10A6 SLC16A8 SLC9A7 SNAPC3 SOX7 TBCK TNFAIP6 TOR3A TRPM7 TSPO2 ZMYM5
Column: 12864_2024_10508_MOESM4_ESM.xlsx-Sheet1-Unnamed_433

Genes (59): CDH18 CDHR5 CDKN2D CYB5B DTNA EBF4 EIF2AK3 EPHA3 EPHA7 ERCC4 F12 FANCM GBA1 GCK GLRX3 GNL3L GPN1 HELQ HHEX IAPP IDH2 IL1R1 IRX6 KIF19 KIF6 LIMK1 LRRC43 MECOM NFATC2 NFE2L2 NKX6-3 NTF3 ONECUT3 OSR1 PCBP3 PLXNA2 PPARA PPIH PPP6R3 PRDM4 RAB25 RAB3A RAI14 RCHY1 RELB RFK SCN3B SEC23B SLC13A5 SLC16A9 SLC9A9 SOX1 SOX9 TEC TNS2 TRPM8 TULP3 TWNK ZMYND11
Column: 12864_2024_10508_MOESM4_ESM.xlsx-Sheet1-Unnamed_434

Paper: PMC11167949 (part 13 of 24)
